Paper: PMC12005278
Gene lists read by software from the paper's tables and supplementary files (Rummagene). Names were converted to human gene symbols, whatever the organism studied; row order is not kept.

Column: main.nxml-Table_3-Indicator_mmol_L
Genes (6): FAS HSD11B1 LEP LIPE LPL TG
